Gene lists read by software from the paper's tables and supplementary files (Rummagene). Names were converted to human gene symbols, whatever the organism studied; row order is not kept.

Genes (8): LPL, MLXIPL, PLTP, ANGPTL3, OCA2, APOA5, APOB, TRIB1
Column: 1008.nxml--Nearest_gene
Caption: SNPs and each continuous outcome, meta-analyzed across the four nondiabetic studies, are given in **Table 5**  Associations of individual triglyceride SNPs and weighted allele score with fasting glucose and fasting insulin meta-analyzed across the four studies of nondiabetic individualsPTRIB1MLXIPLAPOBNCAN, CLIP2, PBX4ANGPTL3PLTPXKR6-AMAC1L2LPLAPOA5

Genes (6): MLXIPL, APOB, LPL, PLTP, ANGPTL3, APOA5
Column: 1008.nxml--Nearest_genes

Paper: PMC3046819
